Paper: PMC7052373 (part 5 of 6)
Gene lists read by software from the paper's tables and supplementary files (Rummagene). Names were converted to human gene symbols, whatever the organism studied; row order is not kept.

Column: Table_3.xlsx-up_5-8F-DDP_vs_5-8F-Unnamed_1
Caption: their classiﬁcation and chromosome distribution ( Figure 2C ). Compared with the 5-8F cells, **3**  Click here for additional data file
Genes (2285): PICALM, CCDC137, MICB, DUT, ZWILCH, CD44, CRLF1, FOXF1, SEC23IP, SYT11, KHDC1, SSC5D, ZNF821, RPL31, CD276, NMI, ZNF799, NDE1, HS1BP3, ATG7, DTX3L, TNS3, CDT1, RRM2, AMACR, ZNF518B, PDGFC, IDS, ACTN4, VAMP3, VSIR, EIF2AK3, MIDEAS, CC2D1B, SNAI2, SLC15A3, STMN1, SRPX, GNPDA1, STK25, BROX, CKAP2L, CHID1, SLC39A13, ECE1, EEF1B2, ALG2, CTDSP1, FUCA1, B4GALT6, CLDN3, TOR1A, GBF1, RAB11B, ATXN1L, SNX11, MINDY1, PPP2R3B, ACP2, FOXC2, WNT10A, GSR, UNC50, SLC27A4, RPTOR, ALCAM, APLN, MCTP1, TGFB1I1, EPG5, CORO1C, CCL5, FAM53B, SSNA1, SATB2, DTL, SRPK2, AGAP1, SLC9A6, LTAP1, PDE4B, ATIC, CCDC149, HNRNPAB, GPR137, AMIGO2, ZMYND11, STARD3, XPO6, ZNF467, TMEM131, RASA4, ADAMTS15, PAG1, COTL1, MX2, AHNAK, MYO5B, STX4, DOP1B, TFIP11, F8A3, ACTR1B, GNL1, MDGA1, RACGAP1, B3GLCT, GLB1, DYNC1I1, P2RY2, CALCOCO1, SPOCK1, MVB12B, CACNB3, GPATCH1, MGST3, PYROXD2, CAPN2, COL18A1, PAK1, INO80E, GDE1, APOL2, BCAM, RNASEH2C, H2AC11, ALOX5, UBE2Z, RELL1, MAGED2, AP1G1, VOPP1, PLBD2, WWTR1, NMNAT2, MADD, CAP1, IFI35, TPST1, MAIP1, C2orf69, RPS3A, BOK, CALM2, IL11, PKIA, LARP6, MMD, STAT6, TCF7L1, CTSO, ANKRD33B, SELENOH, KANSL1, RETREG1, S1PR1, CXXC1, VWA5A, TBC1D14, TRIOBP, TBC1D1, ADGRG6, SERTAD1, NSD1, CDK6, MAP1B, NIPAL1, FUT8, SP8, ADIPOR1, DAP, MIS12, GRK5, UAP1, CORO1A, COQ10B, IRAK1, SNX33, CENPM, IFIH1, ARPC4, LGALS3BP, DOCK2, NTN4, RBM45, CEP68, NTN1, SEZ6L2, ARPC4-TTLL3, GNAO1, PLXNA2, WDFY1, SERPINB8, MAP3K14, OAS2, COPZ2, RPL32, LRP10, EVI2B, FIBP, ARHGAP29, PPM1N, RNF213, METTL21A, ZNF530, PRKAG2, ACIN1, TMEM219, RPE, CEACAM1, SERINC1, MOV10, TMEM87B, DUSP6, PDLIM7, KLF7, ARRB1, NHLRC3, MGAT5, CRMP1, TRAF2, NABP2, ACSF2, CYBA, ERFE, PRRC2A, C1GALT1C1, KRTAP2-3, NXPE3, ETV4, THSD4, COA6, PNMA2, CDC50A, TXNRD1, RPS6KA2, EVI5L, MAPKAPK2, SCARB2, PLCB3, MMP2, GM2A, VPS39, JUP, LAMC2, IL1A, NRIP1, PPIA, CAPN5, ELAPOR2, ZSWIM4, SPRY4, DUSP4, RAET1E, TMEM74, FZD4, BLVRA, SLC44A1, ACTN1, APPL2, EDEM2, HMGB3, CACNG6, WDR5, PLXNA1, KRT80, UPP1, KRCC1, HLCS, MFSD6, PKMYT1, MAP4K2, MELTF, SYMPK, P4HA2, ZNF668, ITPRIP, LRIG1, STAT2, ZNF79, HSPA8, RHBDF1, CALM3, SP5, RPS23, SEPTIN9, CACYBP, NACAD, SH2D2A, ADAM23, NFKB2, C1orf122, TLN1, ASB8, ERGIC3, C1orf21, ADA, PLLP, NUDT18, PRDM11, NOG, BSDC1, MAPK12, CNBD1, NKX3-1, TXNDC15, PGLS, BAG3, MAPRE3, ACTA2, RGMB, CYP2R1, STARD13, POMGNT2, LAMA4, TMEM106C, SDF2, SERPINI1, CKAP4, CTSF, SPR, RBM4, DNAJB2, ANPEP, H6PD, CDC42EP2, HTRA1, DUSP28, SMARCD3, DUSP23, BRCA1, PLAGL2, GGA3, PROCR, MTCL2, EPHA2, ASPHD1, EVA1A, PPP2R5D, IGSF3, MARF1, BCAS4, ELOVL4, CYB5R1, PLAC8, ZNF623, BCAS3, RETREG2, FABP4, LRRC14, FIS1, FOSL1, IMMP2L, MCMBP, FAM107B, UBASH3B, NELFB, RFLNB, ARRDC4, SHISAL1, AOPEP, SHROOM2, GLIPR2, BACE1, FAS, CLDN1, SEMA3A, KIF18B, TOX2, SAMD4A, POMGNT1, B3GNT3, PALM2AKAP2, H3C4, TUBB, FMNL1, TALDO1, ZDHHC18, SULF1, CXCL14, PARP10, PML, DCTPP1, KIAA1328, HOXC6, TUFT1, LHX6, AEN, TRPC4AP, B3GNT2, ATOH8, UACA, KIF5C, BAD, QTGAL, SRGN, CASP8, HOMER3, TAOK2, PI4KB, TMEM214, ADGRG1, RND1, SOCS1, CCNT1, IL1B, ANXA5, MEAK7, ORC4, TESK1, F8, SRPX2, VDAC2, ZNF703, CHTF8, SLC35C1, RPL10, FRZB, PLOD3, IVD, GFOD2, PRR7, POM121C, TUBB4B, FSTL1, NTNG2, CDK5R2, ZNF598, ANXA2, ADAT1, TMEM255B, PRELID1, PHB2, TRAM2, TMBIM1, TNFSF18, MSRB3, KLF4, STYXL1, PXDN, GLRX, TUBB2A, NUAK1, CHST12, HPS6, TIPE1, CCND3, GJC1, NPPB, CRCP, HSD3B7, SNRPN, COPS6, PON2, CTSB, SLC25A25, ZDHHC13, ECM1, ITM2B, SPATC1L, CDC42EP5, NOCT, EPHB2, PSG5, AURKA, PCNX2, RBM22, ANTXR2, ZNF358, APLP2, FZD2, IFI27L1, GAD1, DNAAF4, SEPTIN6, PDE6D, USB1, SH3RF3, ILK, MEIS3, UGCG, NECTIN1, MCFD2, MARCHF4, HPCAL1, PIK3AP1, PLA2G15, ZNF704, ABCA5, GGH, DDX60L, DNASE2, ESM1, ANAPC11, ZNF48, ABHD2, MYEOV, MAP4K4, PSMB1, PTPRF, ANKS6, PDE2A, IL7R, DSN1, MAFG, RPS14, TST, GINS2, PDE4DIP, SPACA9, CAMK1, RAPH1, TRIM14, ARHGAP31, ADAM12, APOE, CHEK1, LAMP2, UBALD2, CARD11, RIT1, TMEM121, BAG6, C14orf132, FBXO9, PPP4R1, TWIST2, PRORP, G3BP1, MCRS1, UNC93B1, DPP7, IFNGR1, GLI2, SP110, CNN2, STT3A, COMMD1, CDK5RAP2, ZNF736, PTX3, NSG1, YWHAZ, PLEKHA6, SNX17, NBPF10, CUEDC1, GPALPP1, ZNF101, SGO2, PLAAT4, TM4SF1, TBCC, SAP18, SEC61G, ARFGEF3, AP2S1, CSF2RA, STARD8, TMEM237, HJURP, ZBTB4, ATL1, UROS, KIF2C, BORCS7, HRH1, TRIM25, BICD1, IL24, PTPRJ, MESD, BRD3, LHX1, TMEM255A, LBX1, GNS, TBCE, AXL, NANOS1, TAOK3, BPTF, ABHD14A, TLE4, COL13A1, RPL37A, PSORS1C1, PLEKHH3, SLC41A1, TSPAN15, GEM, TRMT1, RCOR3, CERCAM, ZNF827, DOLPP1, C1S, MBOAT7, PMVK, FCMR, C12orf57, GAA, BIRC5, STX11, ANO10, ZDHHC12, DNAJB11, TMEM198, ITGBL1, ERP44, ELOB, CSF1, FAM13B, RPL22L1, KIAA1549, UBE2D3, IFI27L2, SYDE1, IFIT5, PID1, FLII, MELK, EIF4G2, JARID2, SEPTIN8, EPCAM, HIP1, SDC1, PGBD5, MALL, C18orf54, TMEM171, SLIT2, ATP6V0A4, CPSF4, HKDC1, PMAIP1, PAM, KEAP1, BAIAP2, C19orf33, TLE5, HDGF, MIGA2, AKAP12, B4GALNT3, STAMBPL1, TNC, PHLDA2, H2AZ2, S1PR3, STK17A, H2AC6, FEZ1, SH3BP2, SERPINB5, CNP, KCTD5, TIGD5, MAPK14, PGAP6, PARP9, DYNLT1, ITGB4, DHX32, WNT7B, AGPAT3, MPP1, ARL8A, GSTO1, FXYD5, ITGA3, MORF4L2, NR2F2, SULF2, TRIM7, UBB, PI4K2B, VEGFC, GMPPA, BZW1, RHEBL1, MOB4, MSLN, TGM2, LZTS2, FOXL2NB, INPP4A, CMC2, DAPK3, CDKN2D, DENND1A, TMEM9, CCND1, LRRC8C, ATP1B1, TRAF1, SMIM19, CDCA7L, ARC, TPRA1, NCOR1, PLIN3, EXOC3, SAMD9, CNBP, OLFM2, FGFR1, CCDC92, CEACAM19, DRAP1, SLC2A8, ARID1B, FAM24B, B3GNT9, DNMBP, SAA1, TPSG1, GPAT3, SNX19, CAPNS1, SLC11A2, OASL, BATF3, TRIP12, RMDN3, REPS1, H1-2, BARD1, KLHL42, CD47, PTTG1, CD99, ABR, PRRX2, ANGPT1, UNG, BACE2, TMEM71, BAX, ISG15, ZNF410, ALDH3A1, PRR5L, TIMP1, RNF20, EMP3, ERCC3, PWWP2B, IL6, RGS20, SP6, ISCA2, TMEM201, BUD31, PSMD8, FOSL2, CWF19L1, CALB2, ESPL1, AP1S2, TPM4, ULBP2, GRB10, DAGLA, NOSIP, SLC25A20, CHPF2, APH1A, ITPRIPL2, NETO2, VIM, VASH1, RIGI, GNA15, DNAJC5, SLC38A10, IL2RB, SLC35G2, GLCE, PECR, HELZ2, LMAN2, DISP2, CXCL10, COX7A2, ATG12, PARVA, CYTH1, FAM171B, CCDC102A, CCRL2, RPS6KB1, PARP6, ZNF142, RAB11FIP5, TTI1, SYTL4, ZNFX1, NEDD4L, COPS9, PLEKHO2, HEXIM2, NKX3-2, TMEM8B, LDAF1, VAT1, CDCP1, CCN2, RAB13, CITED4, EMC3, EIF2AK2, H2BC5, H2BC11, TXNRD2, E2F1, ASL, SYNPO, PARD6A, CDCA3, PMEPA1, GTF3C5, CEP164, KLHL29, POLE4, C1QL1, GALNT2, FBXO32, TMBIM6, ALG9, MPP2, CDH24, SPC24, LAPTM5, VEZF1, TPD52L2, SUSD5, AGFG1, ATP5F1B, UBC, ZNF618, MPRIP, CYP2S1, SOX9, PDZD11, SUMO1, PAQR8, ABCC3, KCNF1, SMPD1, CARD19, RTN1, ARPC5L, ISG20, PDE9A, ZC3HAV1, HOXB7, RALGDS, CFAP36, FBXW4, TTYH3, CASP4, SSR2, ATG9A, GNB2, CCDC68, SURF4, NOXA1, TMEM245, CMPK2, EFEMP1, ATG4B, DNPEP, NAV3, ZNF408, KIAA1217, H2AC18, SERPINE1, CDK5, STARD3NL, TMEM44, DNAJB1, NPC2, POP7, GRINA, PGF, FN1, POLE3, APBB2, PLAUR, EPB41L2, KIAA2013, LRRC42, ARHGEF28, CNPY3, IFI44, SNPH, TGFA, GIGYF2, SMCO4, DPF1, TRAPPC6A, PMP22, LUZP1, ARMC7, FBLIM1, CLCF1, FAT1, WBP2, DCLK1, HLA-B, CENPX, BMAL2, GPSM1, NRIP3, PPP1R26, NT5E, GAS6, APLP1, NT5C2, PCBP4, GUK1, PHLDA1, ADRA1B, UBR5, ADAM15, NGF, MTSS2, ADAMTS2, MCM2, MEX3D, ZNF20, LMO2, AIFM2, SDC4, PTPN18, ZNF488, EBI3, CCN1, EXD3, CD7, MMP1, ARAP1, NBPF14, ADCY3, BCAR1, SYNGR2, NDST1, CARM1, STIM1, AK2, ACLY, SLC44A2, ERLIN1, ORMDL1, UBD, TAP2, GPR3, BAMBI, HCN2, EDN1, HGS, TMEM14C, NES, NIBAN1, SPOCD1, P2RX4, RASA4B, NCF2, KLHL21, ACADVL, KLF2, RAC2, ILKAP, SLC52A2, MORC4, STK10, ZER1, NCEH1, S100A6, BABAM1, PRMT2, TACC3, MOSPD3, SLC61A1, KPNB1, NRP1, KRT7, PIMREG, IRS1, TPBG, FAM167A, BLOC1S2, ZBTB17, SPC25, GPR176, RPS27L, CS, CYTH2, CMKLR2, ARHGAP24, PAIP1, CRY2, RNASE4, TRIM21, PRAG1, SUPT4H1, ZNF622, ITGA6, CAVIN3, CPZ, BRI3, NHSL1, RABGGTA, EHD4, PSMC5, SYNE3, ETNK2, TIAM1, NAT14, PLEK2, CNPY4, ETV5, MAN2B2, TVP23C, LYPD1, SEMA4D, TCAF2, MYBL1, DGUOK, CLEC2B, SORBS3, BMP2, PGAM4, TXN, CLSTN1, COPS7B, CDK4, ITGA11, GGCX, FUT4, RAET1L, HLA-E, SLC35D2, TMEM242, PSRC1, SEC16A, MYLK, BRCA2, PANK2, HNRNPM, EPAS1, IQGAP1, MYL6B, NCAPH, SNF8, LAMB3, CSTF1, DIAPH3, AGFG2, ITGB5, SH3BGRL3, TIMP2, CSF2, RAB11FIP3, PIP5K1A, EXT1, GORASP2, RAB6B, PARP16, SGCB, GPATCH11, PDXDC1, TRIM58, ENDOV, TRPM2, RNF167, LRWD1, NR2F1, MAPK13, EFNB1, ORAI1, LAP3, FHL1, PAQR5, MID2, BUB1, CAST, SPHK1, CHD8, NPDC1, ICAM1, IL27RA, CROT, TCEAL1, LRP1, SP140L, CLIP2, NTAN1, STK17B, CLCN4, FIZ1, RNF149, KCTD18, HYCC1, ZDHHC16, TMSB10, TGOLN2, JUN, RNF181, NPIPA1, ACKR3, GBP4, BDNF, OTULINL, SHB, THBS1, ERLN, STK32C, GPNMB, NRG2, GMPR, TMEM35B, CD274, ABHD12, RABGEF1, PSTPIP2, P3H1, FAM32A, VXN, STAP2, FAM229B, MT2A, ELMOD3, PCDH1, CTNND1, ADGRB2, NHERF2, SCAMP4, CLIC1, PRR15, PPRC1, MAEA, ANXA1, TMEM127, IFI6, CHMP3, PRADC1, TECPR2, AMFR, ZMIZ2, ANTXR1, RUSC2, CLDN15, SULT1A1, KRTAP3-1, NFE2L3, ZG16B, FOXQ1, SPTLC1, PCNX4, PFDN1, RABL6, SLC48A1, CAB39, ZNF384, PCYOX1L, PGPEP1, RPS6KA1, TTC9, ROBO4, NGFR, PSENEN, SLC7A11, TRABD2A, ADGRE5, OAS3, GSTK1, YKT6, PLCD3, MARVELD1, EDN2, PDLIM5, HSPE1-MOB4, EXOC6B, MED29, DISC1, UTP4, LYPD6B, FRMD6, NAPRT, AKT1, TACSTD2, AUP1, NAT10, ARHGDIA, PHF2, CTSD, KIFC1, HGSNAT, MAFB, FKBP9, ZNF395, MAGEB2, PACS2, NTSR1, MANEAL, ARHGAP26, TMCC2, ANG, SERPINE2, ADARB1, ACSL5, WBP1L, ARL6IP6, RSAD2, MRPL33, KIRREL1, CTDSP2, ENC1, CFAP68, PRKAG1, FBXW5, PSMB10, ZDHHC23, GPS1, LAPTM4A, KRTAP1-5, CKLF, CARD16, RCN1, HOXB9, FAM168A, ABL1, PIGG, TMEM116, SNED1, SAA2, HSD17B11, MTFR2, GPR153, LNPK, ETS1, MMP28, IL22RA1, INPP1, OLFM1, GLTP, SMARCAL1, GNG5, TSC1, TBC1D13, AK1, ATF5, ZFP36L2, TEN1, ATP5MC3, SOCS2, SMARCD1, ZNF574, GPR137B, CUL7, KIFC3, PGCKA1, HLA-F, CUTA, EXT2, RRAS, CGA, GPR143, BOD1, REPS2, NEK6, PAPSS2, UTRN, IGF2R, SYNJ2, RASSF3, SSH1, ARPC2, TMEM38A, SH2B3, IFIT1, RIPK4, SLC30A3, GSDME, TAPBP, PRAME, FARP2, EVI2A, VAMP8, LGALS1, ATXN2L, CRLF2, B2M, ANXA10, PEA15, COPRS, POFUT1, ARF4, DOLK, S100A16, TMEM18, BRSK1, HRCT1, OS9, SEPHS1, PTPRK, RACK1, EPSTI1, RAB32, MGAT5B, CHPF, SMPDL3A, AVPR2, TMEM259, FBXO5, INHBA, ANXA4, FLI1, SEPTIN7, DAB2IP, IPO13, RNF146, CHIC2, ANGPTL4, ZNF646, SPRED3, LAMP3, RAET1G, SPAG16, KAZALD1, RELL2, URGCP, C8G, RNF220, FNDC3B, DHRS12, MGAT2, PHETA1, EFHD2, CIC, STX17, ZNF697, ZC3H12C, CYRIB, RPL35, CD81, FOXL2, EDARADD, GET4, SFXN3, EHD1, HOXD8, CYTH4, TPM1, ABLIM3, C2CD3, MILR1, ADAM19, IL32, GJB2, INAFM2, ARHGAP27, SDSL, ZFP41, PTPRM, SMAD6, ITPKB, TRIB2, CIRSR, PDLIM2, TK1, HOXD9, UBE2L6, GOLM2, ABHD3, TMEM185B, PRCP, ORAI2, KCNJ12, CSRP1, TTC13, TAP1, SLC35E3, BTN3A2, SCARA3, SMG7, CD68, ELK3, NUAK2, NDUFB3, CXCL8, POP4, MB21D2, RAPGEF3, SPRED2, PACSIN3, ABCA1, ARSJ, SNW1, TMEM40, WTAP, PACC1, ABTB3, TNRC6A, KCTD15, BNC1, OSBPL3, FAM204A, BUB3, PRXL2C, ATRNL1, PUF60, MRPS24, RAB35, ABL2, CAPG, WDR41, BCL2L1, EXO1, TP53I3, TSTD2, TRIM11, ATRAID, PPP1R12C, LRRC59, PHB1, MACIR, C17orf67, HERC6, PRKCE, HLA-C, PGBD1, NOL4L, GNB5, GPRC5B, PPIL3, TRNP1, NFAT5, MYH9, FBXO38, SLC45A3, ANKRD13B, UCK1, HPS1, GRIPAP1, LCAT, CHMP1A, FAM228B, NFKBIA, ANAPC2, H2AX, SLC1A1, MFF, AK9, HES4, RPUSD4, PPFIBP1, DUSP5, UBA7, FUS, ECSCR, ARPC1B, MTCH1, PRNP, TIGD2, PIP5K1C, STEAP1, RP9, ATOSB, B4GALNT1, GALNT10, NSMF, SLC2A4RG, SH3RF2, MTMR11, PSMD3, ATP5F1C, S1PR5, COG4, TM9SF1, RPS24, SELENOW, RHOG, ZNF185, DNER, NAGK, CYLD, POLR2D, HBEGF, MBP, ARHGEF11, FAM114A1, SAPCD2, JOSD2, ARL6IP1, PNKD, CAMSAP1, RNF185, ZNF217, RUMY1, MSL3, PLSCR1, GBX2, SIPA1, ARL2BP, DCPH1, SAMHD1, ALS2, FHOD3, ARPIN, LDB1, SPINDOC, H2BC12L, H2AC19, RPS6KA4, HIVEP2, PPP1R15A, EIF4A1, TOR4A, PLD3, ABCA3, CD58, LRRK1, IGFBP7, FEN1, MATN2, RDM1, ORAI3, PAXX, ROR1, ZNF696, IGFBP6, DUSP1, SFR1, ATP11C, RNF123, OST4, SDC2, CNTNAP1, CSGALNACT2, ARHGAP23, EPOR, SUSD1, VIT, LRP5, PRKRA, ZNF585A, FGF2, PSMB8, SLC4A2, NDUFAF7, CSNK1D, DLL1, U2AF1L4, ZNF83, CAPRIN2, ELFN2, TNFRSF9, GNAI2, NRG1, ASPHD2, LRP11, TSPAN10, ADM, CD151, F8A2, CARD6, CANT1, OAS1, TMOD3, AGPAT2, SLC20A1, LRRC20, ZNF367, RABEPK, PFKFB3, SPTBN1, CPQ, PCDHGC3, MSX1, ZC3H15, TYRO3, TOLLIP, CSRNP1, WDR1, LY6K, TIMP4, PPARD, TLR4, PDGFA, FAM171A2, AKAP8L, FAM234A, SLC26A2, FLNB, MAPT, SPRY2, ATP2C1, GFPT2, AR, LARP1, TRAPPC1, APOBEC3G, METTL5, TRANK1, FLOT1, ALDH3A2, DGAT2, TTLL11, RNF182, MGAT4B, COMMD5, MARCHF3, CRIM1, CHST15, ADORA2B, ZNF469, ASNSD1, IFT22, PLEKHB2, TOP3A, PTPRH, KCTD2, ENPP1, RHOC, HHAT, CSAG1, ARHGDIB, MZT2B, ZBED1, TINAGL1, CUX1, FJX1, USP31, LOX, CBR3, PRSS12, MRC2, TBC1D19, ACOT9, NSFL1C, ANKRD1, PIP, SEMA3C, DOCK1, RNPEPL1, GUSB, HM13, ARHGEF4, ACTG1, NEO1, TRIP6, ACYP1, HECTD4, COMMD4, PCMT1, RTP4, THBD, PDGFB, CTSL, FRMD4A, MRPS22, S100A11, TEX261, SH3TC2, CIZ1, ZNG1F, CPNE2, ZNHIT1, OGFRL1, SRC, TRIO, KCMF1, CLDN23, FADD, QSOX1, ZNF416, HLA-DRB1, INF2, SCN8A, POU2F1, EIF4E2, POLR2J, AP5B1, PTGR1, HOATZ, PPP1R7, CDH13, UBTD1, ATOX1, EPHB4, CORO2B, ZDHHC4, PDZD2, P4HB, CDC20, DDX39A, NDUFA10, TSPAN8, UBE2L3, COL6A1, CPA4, RAB24, EPB41L1, GLT8D2, TNIP1, SLC67A1, GDI1, F2RL1, C15orf62, CCNYL1, RAP1B, BKGD, PTTG1IP, RGS14, CTSS, TSPAN17, TANK, SEC61B, ZNHIT3, HMGA2, DMBT1, STAT1, F3, VKORC1L1, NQO1, PKIG, GLE1, CUEDC2, HDAC4, NR2C2AP, LBX2, TFPI, FASTK, FAHD2B, MICAL1, NKIRAS2, PARP3, UBE3B, LIMS2, CAMK2G, LRFN3, CXCL11, ATP5MF, CYP26B1, FAM20C, LIMCH1, CGAS, MARCHF2, SIRPA, IRX4, L3HYPDH, UBAC1, LOXL2, BIN3, SRCAP, GNG4, NF2, AMIGO1, DBNL, SMAD2, MAVS, NPAS2, MGAT1, IFI27, CTSV, UBE2E3, SPATS2L, SLC5A6, OCIAD2, RNF208, PSMD1, CNKSR3, FAM53A, ACAD8, SHISA2, UBE2F, POFUT4, PYGB, PXDC1, ERGIC1, PPP1R14C, HAPLN3, HEG1, ADAM8, CHST3, PLA2G4C, MSX2, MTMR14, STK39, PDLIM3, NPTXR, GBP1, SIPA1L3, CAVIN2, TSSC4, ZNF365, ADORA1, ZNF350, GOSR2, NR1D1, ZNF511, SEMA4C, SLC31A2, MED27, PAEP, PSME3IP1, PPP1R3F, MSANTD3, SLITRK6, FHOD1, VKORC1, ARHGEF2, JAG1, IFT52, CAPN15, CHMP7, IKBIP, GGCT, MXRA5, CDCA5, PPIF, CRYL1, FZD7, ERCC1, MEX3B, GSDMD, HNRNPC, CAMK2N2, WDSUB1, SERPINA1, ATAD3B, EPN2, CD82, ZNF319, SPEG, NEK2, FHL2, PSKH1, F8A1, INSIG2, CCDC9B, HAUS4, CCDC186, ITGA5, RPL37, IL18R1, ADAMTS1, MTLN, RALGAPA1, NRGN, NENF, SRXN1, LMNB2, PBXIP1, SGK1, OSGIN1, TOR1B, XRCC5, TMEM132A, HERC5, SEMA4B, CYP4F11, KCTD11, UHRF1, CD163L1, IFTAP, CRYZ, TEX10, LRRC27, UMPS, CENPB, FICD, QSOX2, DCBLD2, KLC1, F2RL2, GADD45A, PLEKHA4, YIPF1, MXD3, SEPTIN10, ITM2C, ITGA1, YDJC, MCL1, TDRD7, CIBAR1, OLFML2A, SMPD4, COL17A1, ZNF263, WIPF1, VAMP5, UTS2, DHX58, BIRC2, WWC3, H4C8, FARP1, SQOR, YIPF5, L1CAM, SEC14L1, CHST1, MRPL43, SAMD9L, PXN, BECN1, KMT2D, ARSD, RHBDF2, TRIM56, MAN1B1, THAP8, ZNF768, KRT8, AURKB, MMP14, HIF1AN, ZNF503, MAML3, PARP4, LPAR1, CCDC93, COL6A2, PTPA, PAQR7, HPSE, LMX1B, EVC, RUNDC1, TSC22D4, TIMP3, GPER1, SELENOS, ZFTRAF1, ALDH1A3, PRKAR1A, PRRG4, TMED9, CCL2, RFLNA, ASPH, FURIN, PKN1, LTBP3, HNRNPK, GPRIN1, SIVA1, TRIM22, SLC7A6, ALDH2, PI4K2A, ANXA11, SOX17, RBM4B, RGS19, ERAP1, CD74, FCGRT, TUBA4A, KCNS3, MINK1, NBR1, TMEM45A, HDLBP, ADAMTS16, DNASE1L1, POM121, BLMH, ZNF658, IL2RG, NXF1, GRAMD1B, GSTP1, TLN2, CBX1, FZD1, CLCN7, TMEM140, MFGE8, PACS1, BRD4, CUL4B, MKI67, KHNYN, TMEM37, DKK1, HYI, ZNF34, ATXN7L1, AKR1C1, VAPB, PREB, KDELR2, IER5, UBTF, COQ4, MAX, CCBE1, SCLY, RFC2, MAD1L1, MYD88, E2F5, SOD3, MAP7D1, CYSRT1, ING4, SECTM1, GLA, DNLZ, SLC39A8, NCOR2, DYSF, EZR, SAMD4B, HIVEP3, TP73, CXCL1, ADI1, ZNF689, NMT2, EIF3L, GPR39, SLC2A1, SHC1, SLCO3A1, MATR3, CREB3, RAVER1, ANKRD9, IKBKE, TMEM92, RAE1, FGF1, SASH1, VTI1A, CLK3, HTR1D, CDCA7, LRRC75A, TCEAL4, GOLGA2, SLC37A1, MCAM, FOXM1, CD59, BCL7B, HOXD11, GBP5, HSPA13, PHF19, ZDBF2, CCDC32, C1R, FOXL1, CNNM2, FOXD1, CYFIP1, FIBCD1, PLCG2, DDAH1, PFKL, AAMP, STYK1, CYP4V2, C2CD4C, LYPD3, ZWINT, MANSC1, TRIM8, DUSP10, C11orf68, PDCD1LG2, DELE1, DTYMK, ANKRD44, SUN1, PHC2, IDH3B, BRMS1L, RAB8B, PGAP4, HOXB13, GOLGA7B, FAM110A, CTSZ, SEC13, TWF2, MAP3K2, POLR2J3, STARD10, STC2, SVIL, ZNF211, ARMC9, FAM241B, ALKBH2, PODXL, PSME2, MACF1, NEURL1B, HROB, MAML2, MRAP2, GPRC5A, DOK3, ENG, SLC71A2, CENATAC, ZNF584, DTX2, GNG2, C1QTNF2, DDX60, CSNK1A1, TUBB6, EPN1, ABTB2, ZNF512B, SCNM1, POLR2I, INSYN2B, HLA-DMA, LHX2, GINM1, TMEM43, CHST14, BIRC3, SLC12A7, XDH, RELB, INSYN1, QRICH2, PPAN, PPP2R2C, H3-3B, MARCHF9, TBC1D2, SMAGP, H2BC12, UNC13D, LOXL1, URM1, SMIM3, KCNIP3, UBAP1, LHFPL6, GNG11, ANAPC5, IQGAP3, VAV2, ITGB1, RUSC1, PDGFRL, PLEKHG4, FZD8, SAP30L, FAM193A, ZNF394, RNASEH2A, HIKESHI, GPS2, TM4SF19, CAVIN1, TMEM156, TPRN, HLA-A, ATP8B1, CEP89, DRAM1, SNURF, TMEM203, SP100, CYB5R2, S1PR2, TP53, SLC39A11, PDK2, MMADHC, CPT1A, CD63, MFHAS1, TMOD1, LY96, LIPH, TSPAN4, GSN, HOXC9, RALB, APOL1, PLEC, AAMDC, DCLK2, IRAK2, IL18, CD109, PLCXD2, SLC2A6, EIF2B4, SMARCA4, ARL4C, PTAR1, TSLIG3C, ASB6, DPH7, FBXO25, DMTN, IFT20, ULBP3, CCNJL, FBN1, ADCK2, NAV2, LDOC1, BLTP2, TMC8, IGFBP3, TMSB4X, STMN3, PRRC2B, GPC1, SPAG9, TNFRSF14, PDHX, PSMC3, STING1, TMEM200B, MTG1, PCBP2, ZFAND6, EMP1, TNFAIP3, ATP6V0E1, TGFBI, SYCE2, CAPN1, F2R, HSF1, GNPDA2, CRISPLD2, PSAP, TRIM68, DCTN1, PLEKHG3, MIER2, CNPPD1, NEMP2, FADS3, CHST2, SCG2, AP2B1, RRAS2, IFIT3, MICU1, SOCS5, MED10, ENDOD1, SMTN, CCDC69, NEDD4, ITM2A, ISM1, PSMD13, TRIM32, HYCC2, ADRB2, PSMB9, BMPR2, IL18BP, RPL26L1, ABI2, SMAD3, MEGF6, TNS2, TMEM54, GRN, NECTIN2, ATP6V1B2, RNF144A
